Paper: PMC4759834
Gene lists read by software from the paper's tables and supplementary files (Rummagene). Names were converted to human gene symbols, whatever the organism studied; row order is not kept.

Column: JEV-5-29497-s003.xlsx-Sheet1-Table_S2_Gene_transcripts_selected_for_the_study
Caption: Different EV enrichment methods suitable for clinical settings yield different subpopulations of urinary extracellular vesicles from human samples  Click here for additional data file
Genes (7): AQP2, EEF1A1, GAPDH, RACK1, ROCK2, RPL6, SOD1

Column: JEV-5-29497-s004.xlsx-Sheet1-Table_S3_Densitometry_raw_values_of_WB_bands_background_substracted
Caption: Different EV enrichment methods suitable for clinical settings yield different subpopulations of urinary extracellular vesicles from human samples  Click here for additional data file
Genes (11): AQP2, CD63, CD9, DPP4, F2, F3, F5, FLT1, MME, TSG101, UMOD
